Paper: PMC11964241
Source: Rummagene, which extracts columns of genes from supplementary tables. Genes are given as human symbols even where the study used another organism, and not in the table's order.

Column: pone.0320056.s003.xlsx-Detected_proteins-Gene_name
Genes (1428): AASDHPPT, ABCA1, ABCA7, ABCC1, ABCE1, ABHD10, ACAA1, ACAA2, ACACA, ACAD8, ACAD9, ACAT1, ACAT2, ACE, ACHE, ACLY, ACO2, ACOT13, ACOT7, ACOT9, ACOX1, ACP2, ACSF3, ACSL1, ACSL3, ACSL4, ACSL6, ACTB, ACTN1, ACTN4, ACTR2, ACTR3, ACVR1, ACVR2A, ACYP2, ADAM10, ADAM11, ADAM22, ADAM23, ADAM9, ADD1, ADD2, ADGRL1, ADO, ADPGK, ADPRS, ADSL, ADSS2, AGA, AGK, AGPS, AGRN, AHCY, AHNAK2, AIFM1, AK2, AK4, AKAP12, AKR1A1, AKR1B1, AKR1C2, ALAD, ALCAM, ALDH18A1, ALDH7A1, ALDOA, ALDOC, ALPL, AMIGO1, AMIGO2, AMPD2, ANK2, ANK3, ANO6, ANTXR2, ANXA1, ANXA11, ANXA3, ANXA4, ANXA5, ANXA6, ANXA7, AP1G1, AP1M1, AP1S1, AP2A1, AP2B1, APEH, APLP1, APLP2, APMAP, APOC3, APOE, APOL2, APP, ARFGEF3, ARG1, ARG2, ARHGDIA, ARL6IP1, ARL6IP5, ARL8A, ARMCX3, ARPC3, ARSA, ARSB, ARVCF, ASAH1, ASIC1, ASTN1, ASTN2, ATCAY, ATL1, ATP1A1, ATP1A2, ATP1A3, ATP1B1, ATP1B2, ATP1B3, ATP2A2, ATP2B1, ATP2B2, ATP2B4, ATP2C1, ATP5F1A, ATP5F1B, ATP5IF1, ATP5ME, ATP5MF, ATP5MG, ATP5PB, ATP5PD, ATP5PO, ATP6AP2, ATP6V0A1, ATP6V0D1, ATP6V1A, ATP6V1B2, ATP6V1C1, ATP6V1D, ATP6V1E1, ATP6V1G1, ATP6V1H, ATP8A1, ATP8A2, ATRN, ATRNL1, B2M, BACE1, BASP1, BAX, BCAM, BCAP31, BCAT1, BCAT2, BDH1, BLMH, BMERB1, BMPR2, BPNT2, BRINP1, BRINP2, BSG, BST1, BTN2A1, BTN3A3, BZW1, BZW2, C1QBP, CA14, CA2, CAB39, CACHD1, CACNA2D1, CACNA2D2, CACNA2D3, CACYBP, CADM1, CADM2, CADM3, CADM4, CALB2, CALD1, CALR, CALU, CAMK2D, CAMKV, CAMLG, CAND1, CANX, CAP1, CAP2, CAPN1, CAPN2, CAPNS1, CAPRIN1, CAPZA1, CAPZA2, CAPZB, CARS1, CASK, CASP14, CASP3, CAT, CAV1, CBARP, CCDC51, CCDC90B, CCN1, CCN2, CCNY, CCT2, CCT3, CCT4, CCT5, CCT6A, CCT7, CCT8, CD109, CD14, CD151, CD200, CD200R1, CD274, CD276, CD36, CD44, CD46, CD47, CD55, CD58, CD59, CD63, CD99, CD99L2, CDC42, CDC50A, CDH1, CDH10, CDH11, CDH13, CDH2, CDH4, CDH6, CDK5, CELSR3, CEMIP2, CEND1, CES1, CFL1, CHCHD3, CHL1, CHMP1A, CHMP6, CISD1, CKAP4, CKB, CLDN6, CLDND1, CLIC1, CLIP2, CLMP, CLSTN3, CLTC, CLU, CLYBL, CMC1, CNDP2, CNN1, CNN2, CNN3, CNNM2, CNNM4, CNOT12, CNP, CNPY2, CNPY3, CNTFR, CNTN1, CNTN2, CNTN5, CNTNAP1, CNTNAP2, CNTNAP5, COL11A1, COL12A1, COL18A1, COL1A1, COL1A2, COL3A1, COL4A1, COL4A2, COL5A1, COL5A2, COQ7, COQ9, CORO1C, COX4I1, COX5A, COX5B, CPD, CPE, CPLX2, CPNE3, CPNE7, CPPED1, CPQ, CPT1A, CPVL, CRABP1, CRAT, CRIP2, CRKL, CRMP1, CRTAC1, CRTAP, CS, CSMD1, CSMD2, CSMD3, CSNK2A2, CSPG4, CSRP1, CSRP2, CST3, CSTB, CTHRC1, CTNNA1, CTNNA2, CTNNB1, CTNND1, CTNND2, CTSB, CTSC, CTSD, CTSZ, CTTN, CXADR, CYB5R3, CYC1, CYCS, CYRIB, DAG1, DBN1, DBNL, DCBLD2, DCHS1, DCLK1, DCTN2, DCUN1D3, DCX, DCXR, DDAH1, DDAH2, DDOST, DDR1, DDX6, DEGS1, DENR, DGLUCY, DHRS7, DIABLO, DISP2, DLD, DLG1, DLGAP4, DLST, DNAJA1, DNAJB11, DNAJB2, DNAJC5, DNASE1L1, DNER, DNM1L, DPM3, DPP10, DPP3, DPP4, DPP7, DPYSL2, DPYSL3, DPYSL4, DPYSL5, DSC1, DSC3, DSG2, DSP, DST, DSTN, DTD1, DUT, DYNC1H1, DYNC1LI2, DYNLL1, DYSF, EARS2, ECE1, ECEL1, ECH1, EDIL3, EEA1, EEF1D, EEF1G, EEF2, EFNA3, EFNB1, EFNB2, EFNB3, EGFR, EHD1, EIF2B1, EIF2B5, EIF4A1, EIF4B, ELAPOR2, ELFN1, ELMOD2, EMB, EMD, ENDOD1, ENG, ENO1, ENO2, ENPP1, ENTPD1, ENTPD3, EPB41L1, EPB41L3, EPCAM, EPHA2, EPHA4, EPHA5, EPHA7, EPHB1, EPHB2, EPHX1, EPPK1, ERAP1, ERC1, ERO1A, ERP29, ERP44, ESYT1, ETFDH, EXOG, EZR, F11R, FABP5, FAF2, FAH, FAHD1, FAIM2, FAM131B, FAM162A, FAM171A1, FAM171A2, FAM171B, FAM234A, FAM3C, FAP, FAS, FASN, FAT1, FAT3, FBLN1, FBXO2, FDFT1, FDPS, FERMT2, FGF13, FH, FHL2, FIS1, FKBP10, FKBP1A, FKBP2, FKBP7, FKBP8, FKBP9, FLNA, FLNB, FLNC, FLOT1, FLOT2, FLRT2, FLRT3, FN1, FN3K, FN3KRP, FNDC10, FRAS1, FRRS1L, FSCN1, FSD1, FSTL1, FTH1, FTL, FUCA1, FXYD6, FXYD7, FZD2, FZD7, GABARAPL2, GABBR2, GABRA3, GALNS, GALNT2, GALNT7, GANAB, GAP43, GAPDH, GBA1, GDAP1, GDAP1L1, GDE1, GDI1, GDI2, GET3, GFRA1, GFRA2, GGH, GGT7, GLB1, GLG1, GLIPR2, GLO1, GLOD4, GLS, GLUD1, GMPR2, GNA13, GNAI1, GNAI2, GNAI3, GNAO1, GNAQ, GNAS, GNAZ, GNB1, GNB2, GNG2, GNG3, GNPDA1, GNS, GOLGA7, GOLGA7B, GOT1, GOT2, GPC1, GPC2, GPC4, GPC6, GPD2, GPI, GPM6A, GPM6B, GPR107, GPRIN1, GPX1, GPX4, GRB2, GRID1, GRIK3, GRPEL1, GSK3B, GSN, GSR, GSS, GSTK1, GSTO1, GSTP1, GUSB, H4C1, HADH, HADHA, HAGH, HARS1, HDHD3, HEPH, HERC1, HEXA, HEXB, HIBCH, HINT1, HINT3, HK1, HLA-A, HMGCS1, HMOX2, HNRNPF, HNRNPH1, HNRNPK, HPCAL1, HPCAL4, HPRT1, HRAS, HSD17B10, HSD17B12, HSD17B4, HSDL1, HSP90AA1, HSP90AB1, HSP90B1, HSPA12A, HSPA4, HSPA5, HSPA8, HSPA9, HSPB1, HSPD1, HSPH1, HTRA1, HTRA2, HUWE1, HYAL2, HYOU1, ICAM1, IDH1, IDH2, IDH3A, IDH3B, IFNGR1, IGDCC4, IGF1R, IGF2R, IGFBP2, IGFBP7, IGLON5, IGSF21, IGSF3, IGSF8, IGSF9B, IL1RAP, IL6ST, ILF2, ILF3, IMMT, IMPA1, INA, INPP4A, INPP5A, INSR, IPO5, IPO7, IQGAP1, ISLR2, ISOC1, ISOC2, IST1, ISYNA1, ITFG1, ITGA1, ITGA11, ITGA2, ITGA3, ITGA4, ITGA5, ITGA6, ITGA7, ITGA9, ITGAV, ITGB1, ITGB3, ITGB5, ITM2B, ITM2C, JAG1, JAG2, JAM2, JAM3, JUP, KCNA1, KCNA6, KCTD12, KCTD8, KGD4, KHSRP, KIF21A, KIF5C, KIRREL1, KIRREL3, KLC1, KPNA3, KPNB1, KRT1, KRT18, KRT2, KYAT1, KYAT3, L1CAM, LAMB1, LAMC1, LAMP1, LAMP2, LANCL1, LANCL2, LAP3, LAYN, LDHA, LDHB, LDLR, LETM1, LGALS1, LGALS3BP, LGI1, LGI2, LHFPL2, LIN7A, LIN7C, LINGO1, LINGO2, LMAN1, LMAN2, LMNA, LNPEP, LOXL2, LPCAT1, LPL, LRFN1, LRFN2, LRFN3, LRFN4, LRFN5, LRP1, LRP1B, LRP2, LRP8, LRPAP1, LRRC24, LRRC32, LRRC47, LRRC4B, LRRC57, LSAMP, LSS, LTA4H, LY6H, LYNX1, LYPD1, LYPLA2, LYZ, M6PR, MACROD1, MAN2B1, MAN2B2, MANF, MAOA, MAP1A, MAP1B, MAP1LC3A, MAP2, MAP4, MAP6, MAPK1, MAPRE1, MAPRE3, MAPT, MARCKS, MARCKSL1, MBLAC2, MCAM, MCCC1, MCCC2, MCUR1, MDGA1, MDGA2, MDH1, MDH2, MDK, ME1, ME2, ME3, MEAK7, MEGF8, MEGF9, MELTF, MESD, MFF, MFGE8, MGRN1, MICA, MINPP1, MLEC, MMP14, MMP15, MMP17, MMP2, MMUT, MOXD1, MPP2, MPP3, MPZL1, MRC2, MRPL12, MSN, MTCH2, MTCL3, MTX1, MVP, MXRA7, MYDGF, MYH10, MYH9, MYL6, MYOF, NAGK, NAGLU, NAMPT, NAPA, NAPB, NAPG, NAXE, NCALD, NCAM1, NCAM2, NCEH1, NCS1, NCSTN, NDEL1, NDRG1, NDRG2, NDRG3, NDRG4, NDUFA10, NDUFAF2, NDUFS1, NECAB2, NECTIN1, NECTIN2, NECTIN3, NEDD4L, NEFH, NEFL, NEFM, NEGR1, NENF, NEO1, NES, NFASC, NGFR, NHERF2, NID1, NIF3L1, NIPSNAP1, NIPSNAP3A, NIT2, NLGN2, NLGN3, NLGN4X, NLGN4Y, NLN, NNT, NOTCH2, NPC1, NPC2, NPDC1, NPEPPS, NPM1, NPR2, NPR3, NPTX1, NRCAM, NRP1, NRP2, NRXN1, NRXN2, NSDHL, NSF, NSFL1C, NT5C2, NT5DC1, NT5DC3, NT5E, NTM, NTNG1, NTNG2, NTRK2, NUCB1, NUCB2, NUDC, NUDT5, OAT, OCIAD1, OCIAD2, OLFM1, OLFM2, OPA1, OPCML, OXCT1, P2RX3, P3H1, P4HA1, P4HA2, P4HB, PABPC1, PACC1, PAFAH1B1, PAFAH1B3, PAG1, PAICS, PAIP1, PAK1, PAK2, PAK3, PALLD, PALM, PANX1, PARK7, PC, PCBP1, PCCB, PCDH1, PCDH10, PCDH17, PCDH7, PCDH9, PCDHB2, PCMT1, PCSK1N, PCYOX1, PCYOX1L, PDCD5, PDE2A, PDGFRB, PDHX, PDIA3, PDIA4, PDIA6, PDLIM1, PDLIM4, PDLIM5, PEBP1, PEF1, PELO, PEPD, PFDN1, PFDN2, PFDN5, PFKM, PFKP, PFN1, PFN2, PGAM1, PGD, PGK1, PGLS, PGM2L1, PGRMC1, PGRMC2, PHB1, PHGDH, PI4K2A, PICALM, PIN1, PIP4K2B, PITHD1, PITPNA, PITPNB, PKM, PLA2G15, PLAUR, PLBD2, PLCB1, PLD3, PLEC, PLIN3, PLOD3, PLPPR1, PLPPR3, PLPPR4, PLS3, PLXNA1, PLXNA2, PLXNA3, PLXNA4, PLXNB1, PLXNB2, PLXNC1, PLXND1, PMPCB, PNP, PODXL, PODXL2, POGLUT3, PON2, POR, POSTN, PPCS, PPIA, PPIB, PPM1G, PPME1, PPP1CA, PPP1CB, PPP1CC, PPP1R12A, PPP1R18, PPP1R3D, PPP1R7, PPP2CA, PPP2R1A, PPP2R2A, PPP3CA, PPP3CB, PRAF2, PRCP, PRDX1, PRDX2, PRDX3, PRDX4, PRDX5, PRDX6, PREP, PRKAA1, PRKAR2A, PRKAR2B, PRKCSH, PRKDC, PRNP, PRPH, PRRT2, PRRT3, PRUNE2, PSAP, PSAT1, PSMA1, PSMA2, PSMA3, PSMA4, PSMA5, PSMA6, PSMA7, PSMB1, PSMB2, PSMB3, PSMB4, PSMB5, PSMB6, PSMB7, PSMD9, PSME1, PSME2, PSPH, PTGES2, PTGFRN, PTK7, PTPN1, PTPRD, PTPRE, PTPRF, PTPRG, PTPRJ, PTPRR, PTPRS, PTTG1IP, PVR, PXDN, PYGB, PYGL, QDPR, QPRT, RAB10, RAB13, RAB14, RAB18, RAB1A, RAB1B, RAB21, RAB2A, RAB2B, RAB35, RAB39B, RAB3A, RAB4A, RAB5A, RAB5B, RAB5C, RAB6A, RAB6B, RAB7A, RAB8B, RABAC1, RAC3, RALA, RAN, RANBP2, RANBP6, RAP1B, RAP1GAP, RAP1GDS1, RCN1, RCN2, RDH11, RDX, RECK, REEP5, RELL2, RET, REXO2, RFTN1, RGMA, RGMB, RHOA, RHOB, RHOC, RHOT1, RMDN1, RNF150, RNH1, RO60, ROBO1, ROBO2, RP2, RPL11, RPN1, RPS17, RPS20, RPS3, RPS6KA3, RRAS2, RRM2B, RTN1, RTN3, RTN4, RTN4R, RTN4RL2, RUFY2, RUFY3, RUVBL1, RUVBL2, S100A10, S100A11, SACM1L, SARM1, SCAMP1, SCAMP3, SCAMP4, SCARB2, SCCPDH, SCG2, SCG3, SCN2A, SCN2B, SCN3A, SCN3B, SCN7A, SCN9A, SCP2, SCRIB, SCRN1, SDC2, SDC3, SDF2, SDF4, SDHA, SDHB, SDK1, SDK2, SEC22B, SEC23A, SEMA4A, SEMA4C, SEMA4D, SEMA6D, SEMA7A, SERBP1, SERINC1, SERPINB2, SERPINB6, SERPINB9, SERPINE1, SERPINH1, SEZ6L2, SFRP1, SFXN1, SFXN3, SGCE, SGSH, SH3GLB1, SH3GLB2, SHISA2, SIAE, SIRT2, SKP1, SLC16A1, SLC16A3, SLC16A7, SLC17A6, SLC1A2, SLC1A4, SLC1A5, SLC22A17, SLC22A23, SLC24A2, SLC25A11, SLC25A12, SLC25A13, SLC25A3, SLC25A5, SLC25A6, SLC2A1, SLC35F6, SLC38A1, SLC38A2, SLC39A10, SLC39A14, SLC39A6, SLC3A2, SLC44A1, SLC44A2, SLC4A2, SLC5A3, SLC5A6, SLC6A17, SLC6A6, SLC7A1, SLC7A5, SLC7A6, SLC8A2, SLC8A3, SLC9A1, SLC9A6, SLC9A7, SLITRK1, SLITRK3, SLITRK4, SMAP1, SMIM1, SMIM18, SMPD3, SMPDL3B, SNAP25, SNAP29, SNAP91, SNCG, SOD1, SOD2, SORCS3, SORL1, SORT1, SPARC, SPATA20, SPCS2, SPINT2, SPTAN1, SPTBN1, SRC, SRI, SRPRB, SSBP1, SSR4, STAT1, STBD1, STIP1, STMN1, STMN2, STOM, STOML2, STX12, STX1A, STX1B, STX2, STX7, STXBP1, SUMF2, SUOX, SURF4, SUSD2, SUSD5, SV2A, SV2B, SV2C, SVOP, SYN2, SYNGR1, SYNGR2, SYNGR3, SYNM, SYP, SYT1, SYT11, SYT2, SYT5, TACSTD2, TAGLN, TAGLN2, TAGLN3, TALDO1, TBC1D24, TBCA, TBCB, TCEAL3, TCP1, TENM1, TENM3, TENM4, TES, TEX264, TF, TFAM, TFG, TFRC, TGFB1, TGFB2, TGM2, TGOLN2, THBD, THSD7A, THY1, TIGAR, TIMM29, TIMM50, TIMP1, TIMP2, TIPRL, TKT, TLN1, TLN2, TM9SF3, TMED10, TMED4, TMED9, TMEFF2, TMEM106B, TMEM132A, TMEM132B, TMEM132E, TMEM163, TMEM65, TMEM87A, TMOD1, TMOD2, TMOD3, TMX3, TMX4, TNFRSF10B, TNFRSF10C, TNFRSF10D, TNPO1, TOLLIP, TOMM40, TOMM70, TP53I3, TPBG, TPBGL, TPD52, TPI1, TPM1, TPM3, TPM4, TPPP3, TRAP1, TRIM2, TRIO, TSN, TSPAN18, TSPAN6, TSPAN7, TTC9, TTN, TTYH3, TUBA1A, TUBA1B, TUBA1C, TUBA4A, TUBB, TUBB2A, TUBB2B, TUBB3, TUBB4A, TUBB4B, TUFM, TXN, TXNDC5, TXNRD1, TXNRD2, UBA1, UBAP2L, UBE2M, UBR4, UCHL1, UGGT1, UGP2, ULBP3, UNC5C, UQCRB, UQCRC1, UQCRC2, UQCRH, UQCRQ, USP5, USP9X, VAMP2, VAMP3, VAMP7, VAPA, VAPB, VARS1, VASN, VAT1, VAT1L, VBP1, VCL, VCP, VDAC1, VDAC2, VDAC3, VGF, VIM, VLDLR, VPS26A, VPS26B, VPS35, VSNL1, VTI1B, WARS1, WLS, WNT5A, XKR4, XPNPEP3, YES1, YWHAB, YWHAE, YWHAG, YWHAH, YWHAQ, YWHAZ, ZC3HAV1L

Column: pone.0320056.s005.xlsx-Matrigel_proteins-Gene_name
Genes (6): ANKIB1, CALML5, DSP, LYZ, S100A7, S100A9

Column: pone.0320056.s006.xlsx-Surfaceome_assessment-Gene_name
Genes (98): ABCA7, ALDOC, APLP2, ARG1, ASTN1, ATP6AP2, ATRNL1, BCAM, BCAT2, CACNA2D2, CACNA2D3, CASP3, CD36, CD99L2, CEND1, CISD1, COL1A1, COL1A2, COL3A1, COL5A1, COX4I1, CPE, CSMD2, CTSC, CYCS, DCTN2, DPP10, DSC3, DSP, DST, EGFR, FBLN1, FBXO2, FDPS, FKBP2, FLRT3, FRAS1, FXYD6, GOLGA7, GOT1, GPM6A, GRIK3, HAGH, HEPH, HLA-A, IGFBP7, IGSF21, ITGA3, ITM2B, LOXL2, LRP1B, LRP2, LYNX1, MBLAC2, MDGA2, MEGF8, MELTF, MPZL1, NDRG3, NDRG4, NECAB2, NID1, NLGN3, OPCML, PAIP1, PARK7, PC, PCDH17, PEBP1, PLXNC1, PODXL2, POSTN, PPP1R18, PRDX3, RGMA, RGMB, ROBO2, SCAMP4, SCG2, SCG3, SEMA6D, SLC22A17, SLC8A3, SMIM18, SNCG, SOD2, STAT1, STMN1, STMN2, SYNGR1, SYNM, SYP, TPPP3, TTN, UNC5C, VAT1L, VGF, YWHAH

Column: pone.0320056.s007.xlsx-STRING_Interaction-Node_1; pone.0320056.s007.xlsx-STRING_Interaction-Node_2
Genes (31): APLP2, ASTN1, CACNA2D2, CACNA2D3, CD36, CD99L2, CEND1, COL1A1, COL1A2, COL3A1, COL5A1, EGFR, FLRT3, FRAS1, GPM6A, HLA-A, ITGA3, ITM2B, LRP1B, LRP2, OPCML, PCDH17, PLXNC1, PODXL2, POSTN, ROBO2, SEMA6D, SLC22A17, SYNGR1, SYP, UNC5C
